Gene lists read by software from the paper's tables and supplementary files (Rummagene). Names were converted to human gene symbols, whatever the organism studied; row order is not kept.

Genes (6): C2 C3 C4A C5 C6 C7
Column: SupplementaryFile1.docx-1-Cluster

Paper: PMC13575747
